Paper: PMC8758476
Source: Rummagene, which extracts columns of genes from supplementary tables. Genes are given as human symbols even where the study used another organism, and not in the table's order.

Column: 41380_2020_807_MOESM3_ESM.xlsx-Cluster_0-Unnamed_0
Caption: types present in cerebral organoids and gain insight into cell-type-specific mechanisms, we transcriptionally profiled **2**  Supplementary Table 2
Genes (37): ATP5ME, ATP5MF, BTF3, BTG1, CALR, CCDC85B, CD24, CEBPZOS, EIF4A2, FIBP, FOS, FTL, FXYD6, GFUS, GNAS, HRAS, HSP90B1, IER2, IGFBP5, JUN, MAPK10, MICOS13, MT1F, NDUFB1, NDUFB11, NDUFB9, NFIB, NME1, RBM39, SDF2L1, SNCB, SOX11, SPOCK1, TUBB2A, TUBB2B, UQCRH, WSB1

Column: 41380_2020_807_MOESM3_ESM.xlsx-Cluster_1-Unnamed_0
Caption: types present in cerebral organoids and gain insight into cell-type-specific mechanisms, we transcriptionally profiled **2**  Supplementary Table 2
Genes (127): ACVR2B, ANKRD28, APP, ARL4A, ATF4, ATP1B1, BAZ2B, BBC3, BBX, BEX2, BEX3, BOD1, BTF3, BTG1, CBX1, CD24, CHD6, CIAO2B, CKB, CNTN2, COX5B, COX6C, COX7A2, CTNNA1, CTXN1, CUX1, DAAM1, DACH1, DPYSL3, DSTN, DYNC1H1, DYNC1I2, EEF1A2, EGR1, EIF1, EIF1B, EIF2S3, ELOB, ETFB, FOS, FTH1, FXYD6, GADD45G, GDI2, GNAS, GPM6A, GSTP1, HERPUD1, HNRNPH1, HOXA5, HOXB4, HOXB5, HPCA, HSPA5, HYCC1, ID4, IER5L, IRX2, KATNBL1, KCNMB4, KDELR1, KIF21A, KLF6, LDHB, LMO4, LRRC75A, MARCKS, MEIS1, MEST, METTL5, MT-ATP6, MT-CO1, MT-CO2, MT-CO3, MT-ND1, MT-ND2, NDUFAF3, NDUFB10, NDUFB11, NDUFB2, NDUFB9, NDUFC2, NDUFS5, NELL2, NLRP1, NSD3, NSG2, PAIP2, POU3F2, PPP1CB, PPP1R14B, PPP1R1A, PRDX1, PSAT1, PTMA, RAB3C, ROBO3, RPS10, RPS15, RPS2, RPS26, RSRC2, RYBP, SEC61B, SEMA6A, SENP7, SERPINE2, SH3GLB1, SLC17A6, SLC4A7, SMS, SOX11, SRGAP1, STK17A, SYNE2, SYT1, TAGLN3, TMSB4X, TNRC6B, TUBB2B, UBXN4, UQCRQ, WSB1, YBX1, ZEB1, ZFHX3, ZFHX4

Column: 41380_2020_807_MOESM3_ESM.xlsx-Cluster_2-Unnamed_0
Caption: types present in cerebral organoids and gain insight into cell-type-specific mechanisms, we transcriptionally profiled **2**  Supplementary Table 2
Genes (149): ABAT, ACAT2, AKT3, ALKBH7, ANK3, ANP32A, APP, ARL4A, ARL4C, ATP1B1, ATP2B4, ATP5F1D, ATP5ME, BEND5, BLOC1S1, BTF3, C11orf96, C1orf122, CALB2, CALM1, CAMKV, CBLN1, CD24, CDC42EP3, CHD4, CKB, CNTNAP2, COX7A2L, CRABP2, CSTB, DSTN, DUSP26, EIF1, EIF4A2, ELOB, EML1, ETFB, FAT4, FTH1, GAP43, GDAP1L1, GDI1, GNAS, GSTP1, HES6, HLTF, HNRNPA3, HOXA4, HOXC4, IER5L, INA, INAFM1, INSM1, IRX2, JAKMIP2, JPT1, KCNG1, KCNQ3, KLHL35, LDHB, LINGO1, LY6E, MAP4K4, MDK, MEIS1, MEIS2, MEST, METRN, MEX3B, MFAP4, MPP3, MPPED2, MRPS6, MT-ATP6, MT-ND1, MT-ND2, MYL6, NDUFB10, NDUFB11, NDUFB2, NDUFB9, NDUFC2, NDUFS5, NETO2, NEUROD1, NHLH1, NKAIN1, NKAIN3, NME4, NOVA1, NSD3, ODF2L, OLFM2, PBX1, PCBP4, PCSK1N, PDXK, PGRMC2, PLCB1, PLPPR1, POLR2F, POLR2L, PPP1R14A, PPP1R14B, PPP1R15A, PRDX1, PTPRG, RASD1, RASGRP1, RDX, RGMB, RGS16, RND3, RPL6, RPS2, RPS26, RUNX1T1, SCRT1, SGK1, SH3GL2, SLC6A15, SMS, SNCG, STMN2, STMN4, STXBP6, SUB1, SULF2, SYT1, TAGLN3, TCF4, TCP10L, TENM4, TFAP2B, THSD7A, TIMM8B, TMSB4X, TNRC6B, TPM4, TRAF4, TRIM8, TRMT9B, TUBA1C, TUT4, UCHL1, UQCRQ, ZBTB20, ZC2HC1A, ZIC2

Column: 41380_2020_807_MOESM3_ESM.xlsx-Cluster_3-Unnamed_0
Caption: types present in cerebral organoids and gain insight into cell-type-specific mechanisms, we transcriptionally profiled **2**  Supplementary Table 2
Genes (222): ACADVL, ADI1, ADRM1, AK6, AKAP12, AKT1S1, ARID4B, ASXL1, ATP1B1, ATP5F1E, ATP5MC3, ATP5ME, ATP6V0E1, ATP6V1G1, BCAT1, BCLAF1, BLVRB, BNIP3, BOD1, BTG1, BUD23, C19orf53, C1QBP, CAST, CCNI, CDC34, CDK4, CDKN2AIP, CFL1, CHCHD10, CHCHD2, CLTA, COPS3, COQ4, COX5B, COX6A1, CPE, CRCP, DDOST, DDX39A, DDX5, DHX9, DNAJC2, DPYSL2, EIF1B, EIF2B1, ELP5, EMC4, EMX2, ENO1, EPRS1, ERH, FAM162A, FAM174C, FAM32A, FAU, FDFT1, FOS, GAP43, GFPT1, GMFB, GPI, GPX4, GTF3C6, H2AZ1, H3-3B, HDGF, HERPUD1, HK2, HNRNPAB, HNRNPM, HSP90AA1, HSPA1A, HSPH1, IK, IRX2, JMJD8, JUN, KDELR2, KIF21A, KIF22, LAGE3, LAMTOR3, LAMTOR5, LDHA, LHX2, LMAN1, LNPK, LRRC75A, MAP2, MED6, MEIS2, MEST, MFAP1, MORF4L2, MRFAP1, MRPL1, MRPL20, MRPL4, MRPL47, MRPS11, MSMO1, MT-ATP6, MT-CO1, MT-CO2, MT-CO3, MT-CYB, MT-ND1, MT-ND2, MT-ND3, MT-ND4, MT-ND5, NCAM1, NDUFA2, NDUFA6, NDUFAF2, NDUFAF8, NDUFB11, NDUFB6, NDUFC2, NDUFV3, NECAP1, NECAP2, NEFL, NIFK, NLRP1, NOC2L, NOP16, P4HA1, P4HB, PDCD2, PDCD4, PDRG1, PFN1, PGM3, PHF23, PLCG2, POLR2F, POLR2L, PPM1K, PRPF31, PSAP, PSAT1, PSMA3, PSMD14, PSMD6, PUF60, RAN, RBM3, RBM4, RBM8A, RCN1, RND3, RPL19, RPL26L1, RPLP1, RPS14, RPS15, RPS19BP1, RPS26, RPS27L, RPSA, RTN3, RTN4, SAP18, SAT2, SCG2, SEC63, SF3B5, SF3B6, SFPQ, SLC16A3, SMIM14, SNRPC, SNRPD1, SNRPE, SNRPF, SNRPG, SNU13, SPSB3, SQLE, SRP14, SRRT, SRSF3, STC2, SUGT1, SUMO1, SUPT4H1, TCEAL2, TENT2, THAP12, TIMM8B, TMA7, TMEM203, TOMM22, TPR, TPRKB, TRIB3, TRIM52, TRMT10C, TTC3, TUBA1A, TUBB2B, TUSC2, TXNDC17, TXNL1, UBE2N, UBL5, UBXN1, UFD1, UQCRH, UTP3, WAC, WDR83OS, YBX1, YIPF2, YTHDF2, ZC2HC1A, ZIC1, ZNF677, ZNF830, ZNHIT3

Column: 41380_2020_807_MOESM3_ESM.xlsx-Cluster_4-Unnamed_0
Caption: types present in cerebral organoids and gain insight into cell-type-specific mechanisms, we transcriptionally profiled **2**  Supplementary Table 2
Genes (67): ARL4A, BEX2, BTF3, CD24, CDCA7, CEBPZOS, CIBAR1, COMMD6, COX7A2L, CRABP1, CTNNB1, CXCR4, DKK3, DRAXIN, DUT, EDNRB, ENAH, EXOG, FABP5, FABP7, FIBP, FOS, GNG5, GRID2, GSN, GYPC, HES4, HLA-B, HMGB3, HMGN3, HSPA5, ID3, ID4, IGFBP2, IRX2, KDELR1, LDHA, LY6E, MDK, MEIS2, METRN, MGST1, NDUFB11, NES, NLRP1, PDIA6, PDPN, PGK1, PLEKHO1, PPP1R1A, PPP2R5C, RBP1, RCN1, RDX, RND2, RPS10, SLC25A6, SNCAIP, SYNE2, TMSB4X, TOMM7, TPBG, TPT1, UBB, VCAN, VIM, ZNF503

Column: 41380_2020_807_MOESM3_ESM.xlsx-Cluster_5-Unnamed_0
Caption: types present in cerebral organoids and gain insight into cell-type-specific mechanisms, we transcriptionally profiled **2**  Supplementary Table 2
Genes (52): ATP5MC1, BNIP3, BTF3, CHMP2A, DDIT4, DDX6, DOK5, EEF1B2, EIF3K, EIF4A2, FDFT1, FRMD4B, GNAS, GSTP1, HMGCS1, HOXB2, HOXC4, IER2, JUN, MAB21L2, MEIS2, MICOS13, MRPL20, MT-ATP6, MTF2, NDUFAF3, NDUFB11, NDUFS6, NME1, PHPT1, PKM, POLR2I, POLR2L, PPP1R14B, PRAF2, RGMB, RPS2, SELENOH, SLC38A2, SNRNP70, SORBS2, SPCS1, SRSF6, SVIP, TAF1D, TFAP2A, TIMM8B, TNRC6B, TXNIP, UQCRQ, VEGFA, WSB1

Column: 41380_2020_807_MOESM3_ESM.xlsx-Cluster_6-Unnamed_0
Caption: types present in cerebral organoids and gain insight into cell-type-specific mechanisms, we transcriptionally profiled **2**  Supplementary Table 2
Genes (57): ARL4A, ATP1B1, BBLN, BMP7, BNIP3, BTF3, BTG1, C1QBP, CCDC167, CCDC82, CXXC5, DDAH2, DRAXIN, EIF1B, ERBB4, FIBP, FTH1, GINS2, GLI3, GPC3, H1-0, HLA-B, HMGN3, ID4, IGFBP2, IRX1, LAPTM4A, LEF1, LLPH, MAP6, MARCKS, MEIS2, MGST1, MRPL40, NDUFB11, NFE2L2, NME1, NNAT, PBX3, PGK1, PLK2, RBPJ, RDX, RPL28, RPS12, RSRC1, SAXO6, SEMA5B, SMC3, STMN1, STMN4, TAGLN3, TFDP2, TNRC6B, TOX3, UBB, UBE2E3

Column: 41380_2020_807_MOESM3_ESM.xlsx-Cluster_7-Unnamed_0
Caption: types present in cerebral organoids and gain insight into cell-type-specific mechanisms, we transcriptionally profiled **2**  Supplementary Table 2
Genes (22): AFDN, ARL4A, ATP5MC1, BTF3, CD47, CEBPZOS, CHMP2A, CTNNB1, FASN, FIS1, GNAS, IDI1, IGFBPL1, MAPK10, NDUFB11, NKAIN4, PHPT1, PRAF2, SCD, TIMM17B, TNRC6B, ZIC4

Column: 41380_2020_807_MOESM3_ESM.xlsx-Cluster_8-Unnamed_0
Caption: types present in cerebral organoids and gain insight into cell-type-specific mechanisms, we transcriptionally profiled **2**  Supplementary Table 2
Genes (35): AKR1C1, AURKAIP1, BRI3, BTG1, CHCHD2, CIAO2B, COX8A, CXXC5, EIF3K, ENC1, FOS, HMGCS1, ID4, IER2, KIFAP3, LAGE3, MICOS13, MRPS15, NDUFAF3, NDUFB11, NOVA1, ODC1, PRELID1, ROBO1, RPS12, SNCG, SURF1, TIMM10, TMEM163, TSHZ3, TUBA1A, TUBB, TUBB2B, UQCRQ, WSB1

Column: 41380_2020_807_MOESM3_ESM.xlsx-Cluster_9-Unnamed_0
Caption: types present in cerebral organoids and gain insight into cell-type-specific mechanisms, we transcriptionally profiled **2**  Supplementary Table 2
Genes (78): AANAT, ANAPC11, ARL6IP5, ARPC3, ATP5MC1, BEX5, BTF3, CALR, CCN1, CD63, CD9, CD99, CDH2, CEP85L, COL4A5, COL4A6, COL6A1, COXFA4, CREB3, CYB561D2, DACH1, DDAH2, EBNA1BP2, EIF4EBP1, EIF5A, EMG1, ENO1, EPRS1, FAM174C, FAM177A1, FIS1, FZD3, GNAS, HES1, HTRA1, ID2, ID3, ID4, IGFBP2, ITGA6, JPT1, KRT10, MANF, MAP3K13, MRPL20, MRPL40, MRPL55, MSMO1, NAA38, NAPA, NDUFA2, NDUFAB1, NDUFB11, NME1, NOL7, NOVA1, PCMTD1, PDLIM3, PSAP, PSMB7, PTPRF, RER1, REX1BD, RTL8C, S100A6, SAT1, SCG2, SERPINH1, SFRP2, SHOX2, SNRNP70, SNU13, SWI5, SYAP1, TCEAL2, UQCRQ, WLS, ZFP36L1

Column: 41380_2020_807_MOESM3_ESM.xlsx-Cluster_10-Unnamed_0
Caption: types present in cerebral organoids and gain insight into cell-type-specific mechanisms, we transcriptionally profiled **2**  Supplementary Table 2
Genes (22): BEX2, COX6A1, CRABP2, CSNK2A2, CSTB, FRZB, GPX4, HLA-B, HOXB2, MT-ND2, NDUFAF8, NDUFB11, NES, NFIA, NR2F2, PDCD5, RBP1, RPS26, SRM, STUB1, TPBG, ZIC1

Column: 41380_2020_807_MOESM3_ESM.xlsx-Cluster_11-Unnamed_0
Caption: types present in cerebral organoids and gain insight into cell-type-specific mechanisms, we transcriptionally profiled **2**  Supplementary Table 2
Genes (127): ACBD6, ADGRV1, AKT1, ANK2, APBA2, APLP1, ARL4D, ARL6IP5, BDH2, BEX1, BEX2, BOC, BTG1, C1orf21, CADM1, CAMK2N1, CBLB, CDO1, CEBPB, CHCHD2, CHD4, CHIC2, CIAO2B, CIRBP, CNIH2, CSNK2A2, CTDSP2, CXADR, DCX, DDR1, DDX54, DKK3, DLK1, DNAJC12, DPYSL3, DPYSL4, DYNC1I2, EEF1AKMT2, EIF1B, EIF2S2, ELAVL2, ELOB, EMP3, ETFB, FAM171B, FEZ1, FTH1, FUBP1, GDI1, GNG2, GNG5, GSTA4, GSTP1, H1-2, H3-3A, HES6, JAM2, JAM3, JKAMP, KATNBL1, KMT2C, KPNA2, LLPH, MARCKS, MBNL1, METRN, MORF4L1, MSRB2, MT-ATP6, MT-CO3, MT-ND3, MT-ND5, MTHFD2, MXRA7, MYL6, NDUFB11, NDUFC2, NEUROD4, NFASC, NFIA, NFIB, NGLY1, NOL7, NOP10, NPAS3, PAIP2, PALM, PCMTD1, PHC2, PHPT1, PIK3R3, PLCB1, PLPPR3, PLXNA2, PQBP1, PRAF2, PSAP, RALBP1, RAN, RGS3, RHOBTB3, RIDA, RPS27L, RSRC1, RTN3, SATB1, SEC14L1, SEPHS2, SETBP1, SHMT2, SMARCA5, SMIM14, SPATS2L, SPCS1, SSTR2, STK17A, STMP1, TMEM256, TMSB15A, TPBG, TPM4, TUBA1A, TUBB, TUBB2B, VCAN, ZMAT3, ZMYND8

Column: 41380_2020_807_MOESM3_ESM.xlsx-Cluster_12-Unnamed_0
Caption: types present in cerebral organoids and gain insight into cell-type-specific mechanisms, we transcriptionally profiled **2**  Supplementary Table 2
Genes (12): CELF4, CNR1, CNTNAP2, GNAS, MEST, MT-ND3, NDUFB11, NR2F1, PGK1, PSMA7, RPS12, WDR45

Column: 41380_2020_807_MOESM3_ESM.xlsx-Cluster_13-Unnamed_0
Caption: types present in cerebral organoids and gain insight into cell-type-specific mechanisms, we transcriptionally profiled **2**  Supplementary Table 2
Genes (81): ANTKMT, ANXA2, AP2S1, APLP2, ARL2, ATP5ME, ATP6AP2, CALM2, CCDC80, CEP85L, CHCHD2, CHST7, COL1A2, COX7A2, COX7B, COXFA4, CRABP2, CTNNB1, CYCS, DNER, EIF3K, EIF4A2, EIF5B, EIF6, EMP2, ENHO, ERBB4, FAM171B, FGFR2, FOS, FSTL1, GLIS3, GPX4, HEY2, HSP90B1, IFITM3, IGFBP2, JUN, MDK, MRPL40, MRPS23, NAXE, NDUFAF8, NDUFB11, NDUFS6, NEFL, NEFM, NLRP1, NOP10, NR2F1, OLFM3, P4HA1, PAFAH1B3, POLR2L, POMP, PPIB, PPP1R14B, PRDX5, PRDX6, PRELID1, PSPC1, RAB11FIP1, RBM10, RFXANK, RHOBTB3, RPS10, RSPO2, SARAF, SBF2, SCAND1, SLIRP, SMS, SNRPG, SSBP1, SULF2, SYNE2, TIMM10, TMSB4X, TP53I3, TPBG, UQCC2

Column: 41380_2020_807_MOESM3_ESM.xlsx-Cluster_14-Unnamed_0
Caption: types present in cerebral organoids and gain insight into cell-type-specific mechanisms, we transcriptionally profiled **2**  Supplementary Table 2
Genes (21): ATP5F1D, CBLB, CDKN1C, CEBPZOS, CNR1, DNAJA1, EIF3K, FTH1, FTL, HNRNPH1, HOXB3, KLHL35, MT-CO3, MT-ND2, NDUFB11, NOVA1, NPPA, PDIA3, PEX39, SCAND1, SERF2

Column: 41380_2020_807_MOESM3_ESM.xlsx-Cluster_15-Unnamed_0
Caption: types present in cerebral organoids and gain insight into cell-type-specific mechanisms, we transcriptionally profiled **2**  Supplementary Table 2
Genes (15): COX6A1, COX7A2, DDX5, ELOB, MT-ATP6, MT-CYB, MT-ND1, MT-ND2, MT-ND3, PPP2R2B, PRDX5, RPS2, TMSB15A, TUBA1A, TUBB

Column: 41380_2020_807_MOESM3_ESM.xlsx-Cluster_16-Unnamed_0
Caption: types present in cerebral organoids and gain insight into cell-type-specific mechanisms, we transcriptionally profiled **2**  Supplementary Table 2
Genes (69): APLP1, ARL4C, BMP7, BTG1, CA12, CALM3, CALR, CCNG1, CD9, CDC42, CDKN1C, CELF2, CEP15, CIBAR1, CIRBP, CNN3, COL4A6, CSRP2, DBI, DDIT4, EFNB2, EIF1, EIF4A2, EPHA3, EXOG, EZR, FAM181A, FZD8, GINS2, GNPDA1, GSE1, HES1, HNRNPH1, HSP90AA1, ID1, ITGA2, LAPTM4A, LMAN1, MARCKS, MCUB, MORF4L2, MT-ATP6, MZT2A, NDUFB11, NFIA, NFIB, PCDH18, PDIA6, PHLPP1, PIMREG, PLCB1, PLP2, POLR2L, PPP1R1A, RAB3B, RCN2, RDX, RTN3, SBF2, SEC14L1, SESN3, STMN1, TAGLN3, TCF12, TLE5, TNRC6B, TRIM24, TSPO, ZEB2

Column: 41380_2020_807_MOESM3_ESM.xlsx-Cluster_17-Unnamed_0
Caption: types present in cerebral organoids and gain insight into cell-type-specific mechanisms, we transcriptionally profiled **2**  Supplementary Table 2
Genes (155): ACVR2B, APBB1, ARG2, ATP5F1D, ATP5ME, ATP5PF, ATP6V0B, ATXN10, AURKAIP1, B3GAT1, BAZ2B, BBX, BCHE, BEX2, BEX3, BEX5, BID, BTF3, CALY, CAMK2N2, CCNI, CCSAP, CDKL2, CHD7, CKB, COPE, COPS9, COX4I1, COX8A, CPLX2, CYCS, DACH1, DACH2, DCAF6, DDX46, DPF1, DRAP1, DSTN, DYNLL1, EEF1B2, EEF2, EFNB2, EIF3K, ELAVL2, ELOB, EML1, ENC1, EPB41L3, EPHA5, FAM217B, FJX1, GABRG2, GIPC1, GNAS, GRIA1, GTF2H5, GUCY1A1, GUK1, H3-3B, HIF3A, IFI6, IFT22, IGFBP2, IMP3, KAT6B, KIDINS220, LAGE3, LIN7A, LMO4, LSM4, MAGEH1, MARCKS, MCUR1, MDH1, MIF, MRPL18, MRPL21, MRPL52, MRPS21, MT-CO1, MT-ND3, MT-ND4, MYDGF, MYL6, MYT1L, NANS, NAXE, NDUFA1, NDUFA5, NDUFB10, NDUFB11, NDUFS6, NEDD8, NFIL3, NIT2, NME3, NME4, NOP10, NRN1, NTM, PAIP2, PAK1IP1, PARK7, PBX1, PDCD5, PFDN2, PFKM, PGAP1, POLD2, POLR2F, POLR2I, POLR3H, POP7, PPIA, PPP1R1A, PPP3CA, PSD, PSMA7, RAB3C, RBM3, RGMB, RNASEH2C, ROCK2, RPAIN, RPL35, RPS2, RPS29, RSPO3, RTCA, SEC61B, SEZ6, SH3BGRL3, SHTN1, SLC6A15, SMARCA5, SMIM29, SMIM30, SNRPD2, SOX11, SPINT2, SRM, SV2A, TBCA, THY1, TLE4, TMEM59L, TNNI3, TPM4, TTC9B, UQCR10, UQCR11, VCAN, WDR54, ZNF148, ZNF428

Column: 41380_2020_807_MOESM3_ESM.xlsx-Cluster_18-Unnamed_0
Caption: types present in cerebral organoids and gain insight into cell-type-specific mechanisms, we transcriptionally profiled **2**  Supplementary Table 2
Genes (69): AKAP12, APP, ARL4C, ATP5F1C, ATP5ME, ATP5MK, CAMK2N1, CELF2, CHMP2A, COX6B1, DMRTA2, EEF1B2, EHBP1, EMX1, EMX2, ENO1, FTH1, GNAS, GSTP1, HINT1, HSPA1A, IGF1R, LAPTM4A, LDHB, LSAMP, MAP6, MDH2, MSI2, NDUFA12, NDUFB7, NDUFB9, NEFL, NEUROD2, NSD3, ONECUT2, PAFAH1B3, PBX3, PKIA, POU3F3, PPP1R14B, PRDX5, PSIP1, PSMD14, RBM3, RIPOR2, ROMO1, RPL19, RPL27, RPL28, RPL30, RPL41, RPS21, RPS5, RPS7, SKIL, SNCB, SOX11, SPCS1, SRGAP3, SSBP3, STMN1, TBCB, TCF4, TENM2, TUBB4B, TUT4, UBE2S, UQCRQ, XPR1

Column: 41380_2020_807_MOESM3_ESM.xlsx-Cluster_20-Unnamed_0
Caption: types present in cerebral organoids and gain insight into cell-type-specific mechanisms, we transcriptionally profiled **2**  Supplementary Table 2
Genes (13): ATP5F1E, BRI3, BTF3, CEBPZOS, CHMP2A, COXFA4, ELAVL4, HMGCS1, MT-CYB, MT-ND3, PHPT1, RPS2, SRGAP3

Column: 41380_2020_807_MOESM3_ESM.xlsx-Cluster_22-Unnamed_0
Caption: types present in cerebral organoids and gain insight into cell-type-specific mechanisms, we transcriptionally profiled **2**  Supplementary Table 2
Genes (14): CENPK, FNDC10, GNAS, MT-ATP6, MT-CO3, MT-CYB, MT-ND1, MT-ND3, NDUFS5, RPS10, RPS27, SNRPB, SNRPF, TCEAL2

Column: 41380_2020_807_MOESM3_ESM.xlsx-Cluster_24-Unnamed_0
Caption: types present in cerebral organoids and gain insight into cell-type-specific mechanisms, we transcriptionally profiled **2**  Supplementary Table 2
Genes (46): ADGRL3, APBA2, CBX1, CDK6, CLYBL, DENND1B, DTD2, FTL, HMGB1, HMGN2, HNRNPA2B1, HS3ST3B1, HSP90AA1, HSP90AB1, HSPD1, JPT1, KLHDC8A, MARCKS, MYH11, NACA, POLG, RPL11, RPL12, RPL13, RPL19, RPL24, RPL31, RPL32, RPL37, RPL41, RPL7, RPL7A, RPL8, RPS18, RPS19, RPS21, RPS24, RPS27A, RPS28, RPS29, RPS8, SCN8A, SDK2, TMSB4X, TUBA1A, ZNF37A

Column: 41380_2020_807_MOESM3_ESM.xlsx-Cluster_25-Unnamed_0
Caption: types present in cerebral organoids and gain insight into cell-type-specific mechanisms, we transcriptionally profiled **2**  Supplementary Table 2
Genes (7): BMP2, CDKN1A, PFN1, PSMC3, RPS27L, SF3B2, TSPAN17
